Paper: PMC5478691
Gene lists read by software from the paper's tables and supplementary files (Rummagene). Names were converted to human gene symbols, whatever the organism studied; row order is not kept.

Column: fcimb-07-00264.nxml--Gene_symbol
Caption: qPCR was carried out as described previously (Odau et al., **2**)  Selected bovine gene transcripts, primer sequences, and annealing temperatures used for quantitative PCR with expected amplicon size18S rRNAACTBGAPDHSDHACXCL3IL8IL1AIL6PTGS2
Genes (8): ACTB CXCL3 CXCL8 GAPDH IL1A IL6 PTGS2 SDHA
